Paper: PMC11023934
Gene lists read by software from the paper's tables and supplementary files (Rummagene). Names were converted to human gene symbols, whatever the organism studied; row order is not kept.

Column: 41435_2024_Article_260.nxml-Table_2-Gene_Symbol
Genes (25): ADGRG1 ANKRD55 AREG C19orf84 CRYBG2 DISP2 DTHD1 FCRL6 FRMPD3 FXYD7 FZD4 GLB1L2 IL6 INHBA KLRC4 KRT72 KRT73 MMP28 PDGFRB PRSS23 RHOU S100P SCUBE3 SETBP1 VIPR1
